Paper: PMC11493893 (part 1 of 2)
Source: Rummagene, which extracts columns of genes from supplementary tables. Genes are given as human symbols even where the study used another organism, and not in the table's order.

Column: 40643_2024_Article_815.nxml-Table_2-Target
Genes (10): CASP3, TLR4, IL6, AKT1, PPARG, JUN, CYP1A1, MAPK1, PTGS2, CXCL8

Column: 40643_2024_815_MOESM1_ESM.xlsx-Sheet1-The_number_of_1703_targets_from_SEA
Genes (1447): RPS6KB2, PIN4, EPHB2, HDAC11, NR3C1, B4GALT1, GABRA4, ACHE, CHRNA4, PSMA8, PLEC, KDM3A, SERPINC1, CYP27B1, PTPN9, FKBP1A, CHRM4, TYMS, GLS, SLC46A1, LY96, LGALS9, F12, HPGDS, CES1, TRPA1, AMY1A, DSTYK, GBA1, MMP16, IL1RN, HTR5A, NR0B1, QRFPR, TUBA4A, CDYL2, FH, PFKFB3, COXFA4L2, EDNRB, DBH, NFKB1, GLA, CASP14, ECE1, CHRNG, EEF1A1, AURKB, KCNQ2, DPP7, ACVR2A, GSAP, CD81, SLC1A2, TXNRD1, ST3GAL1, NDUFC2, PNLIP, PSMB10, CCNA2, KCNA3, ODC1, BRS3, EPOR, HCN1, NDUFB2, POLI, GPR35, KCNA1, CHEK1, IGFBP3, NPTXR, AMY2A, APOBEC3G, BCL2A1, OPRD1, PLA2G10, CASP10, ACLY, ABCC4, KDM2B, HTR1B, CYP2C9, KDM5A, NMBR, PDE6A, CDC45, DAGLA, STK17B, SLC16A7, PPARD, LGALS7B, CYP3A4, SLC22A2, SIRT1, FNTB, PIM1, GRIN2B, AKT3, P2RY10, ADK, NOX1, GABRA6, MYOC, ALDH5A1, GPR34, CYCS, SLC6A4, HSPG2, TRPM7, GABRA3, AKT1S1, PLA2G1B, NDUFA5, RXFP2, CXCR4, SPHK2, ADH1C, CCNT1, KLKB1, CACNA1G, HPN, KCNK2, SLC10A1, AMDHD2, ERAP1, ADH7, GPR17, PRKDC, PLAUR, CTSS, PIK3C2A, TH, PRSS1, HTR2B, SMO, CASP5, ALDH3A1, TIMP3, NPC1L1, AVPR2, MAOA, PSMB11, TAS1R1, MT-ND2, ABCB1, FABP5, FUCA1, PGF, IMPA1, GRM3, FPR2, BAZ2A, PLAT, HTR6, ALDH1B1, CASP4, CYP1B1, HEXA, TPSAB1, SLC6A2, ITGA2B, SLC12A2, RIPK1, RUVBL1, SPTLC1, GHRHR, NOX4, BAD, MAP2K6, ST6GAL1, SENP6, THRA, PIGA, FPR1, NDUFA7, GSTP1, STAT3, GSTA2, SLC22A1, PDE4B, HDAC5, SIGMAR1, CCR4, GRK6, CAMK2B, PGGT1B, SLC47A1, BRCA1, ADCY5, EDNRA, HK2, CDA, NDUFB7, LAP3, ALDH1A3, LPAR2, PTPA, PLB1, HDAC3, RCOR3, RAD51, NOS3, MAS1, ATP12A, CDC25A, CHRNB3, PARP14, DNPEP, CCR2, FTO, IARS1, CA2, CPT2, ALPG, DUSP22, PRPF19, RXRA, ACSL5, AGL, NTSR1, LEO1, LIG1, KDM6B, DHFR, NDUFA3, MT-ND6, F3, PTGER3, OPRK1, SLCO2A1, SLC7A5, DRD2, MAPK14, SHC1, HCN2, ITGA4, NDUFC1, FUT7, EPHA2, CFTR, SENP1, PON1, CTSE, CYP51A1, SLC2A4, TRPM2, STAMBP, TAT, NDUFS4, EBPL, CXCR1, SLC25A20, GALE, SLC19A1, LYPLA1, CDK8, PFDN6, HTR7, PDE4D, VDR, EIF4A3, RPS6KA3, TBXAS1, TPH2, FAP, PTGDR, EPHB6, METAP2, MRGPRX1, PSEN2, HPSE, CHRNA10, PTPN12, NPY4R, FGF2, FGF1, PRTN3, NPPA, P2RX4, L3MBTL3, P4HB, EPHA4, CFD, PHF8, ERCC4, SLC8A1, NPY1R, KLK7, CHRM5, NPR1, PLA2G4A, UGT2B7, CAMK4, CAD, PGAM1, GPR18, HCAR2, CD4, SLC1A1, FEN1, KEAP1, RNASEH1, ABCC1, MEP1B, CHRNA6, LHCGR, KCNJ11, S1PR2, HDAC8, CA5B, GRM4, GRM8, PSENEN, RPA1, NPY5R, PLA2G2E, CPT1A, MVD, COXFA4, APP, CDK1, CA5A, NEU1, DPP9, PDK1, CMA1, HPD, MSR1, CDC42BPB, SELE, HCAR1, SLC1A5, CYSLTR1, EIF4A1, S1PR3, MPC2, YWHAG, SLC17A8, JUN, CFB, CACNA2D2, ENPEP, SOAT1, KDM5C, CA7, MAPK9, CCR8, LPL, PADI3, QDPR, ALOX15, SGK2, GART, MBOAT4, CBX4, SLC6A9, NDUFAF3, IMPDH1, TUBB2B, IGFBP1, UQCRB, PIK3CG, PTGER2, NOD2, NDUFA8, TLR8, SMAD3, ELAVL3, HTR2C, GRIA1, GABRD, BHMT, CD22, CHRNA9, MDM4, PSMA1, MMP12, CTSL, IGFBP4, RGS8, CACNA2D1, PREP, PRKCD, HAO1, HIF1A, HGFAC, CXCL8, XDH, LOXL3, PSMA4, MAOB, DUSP1, HRH2, PRNP, SIRT3, PCNA, PTGFR, ATG4B, LIPG, SPHK1, PLCG1, PAK1, MPEG1, PNPO, SRD5A2, ITPR1, PPARG, PCSK6, RORA, P4HTM, GRIK1, TBXA2R, GLI1, RASGRP1, MMP1, MAP2K1, EPHA7, CSNK1A1L, GRIA4, ST14, HDAC6, CDK13, NT5E, GPR183, KDM2A, CRACR2A, GFPT1, SPSB2, GCGR, CELA1, HES1, SLC22A6, LCT, CASP3, CYP24A1, CASP9, TLR1, NDUFA13, HSPA5, IKBKG, GSTM1, DHCR24, ESRRG, FBP1, KLK3, NEK6, CACNA1S, TLR4, ACP3, PSMA2, NDUFB5, VIPR2, DAO, CELA2A, MAP3K7, SLC1A6, FABP3, HCK, TUBA1A, AKR1B1, KDM4E, CD38, KDM4C, SLCO4C1, NR3C2, OGA, GNAO1, IL1B, IL2, HRH1, MAGI3, EPHX1, ERVW-1, RNPEP, ALPL, PLA2G7, F11, THRB, KIF20A, SYN1, NPFFR2, PRKCH, BHMT2, SLC6A1, STK11, CYP26B1, PRSS8, PARP2, S1PR5, PSMB1, ACVRL1, SSTR1, GRIN2D, GHSR, GLB1, TRPM8, LIPA, SYK, TAS2R31, KCND3, AOC3, CDK5, GABRA1, ACER2, MAPK8, SLC6A8, TDP2, AXL, PAK4, HDAC1, CA3, SLC22A7, S1PR1, USP4, GUSB, GSTK1, LTB4R, AHR, PTPN7, NPFFR1, KAT2A, SCN5A, FDPS, SLC22A12, GRIN2C, GPBAR1, TXNRD2, CNR1, TUBB1, SSTR5, HMGB1, CTSK, TOP2A, GPR139, GLO1, ATIC, EPHB3, NR1I3, NR4A2, MDH1, CLK2, GAPDH, GRM2, TACR2, AGBL2, MT-ND1, PSEN1, SLC47A2, CYP26A1, ITGB3, GJB2, ACKR3, SMPD2, ASIC3, P4HA1, CHRM3, CYP19A1, IGF2R, ARSD, PYGL, AOC1, ADH5, HSF1, TCF4, SLC6A3, CNR2, PCSK1, MMP14, IL2RA, PRKCG, PPID, GNAS, IDO1, SLC16A1, DRD1, PDE5A, UCHL1, SNCA, ACE2, CDC25C, ESR2, EZR, TRHR, PSMA6, KCNH6, PSMA3, SLC8B1, NLRP3, NLRP1, NMUR2, GLRA1, NPEPPS, IDE, MMP10, PYGM, DDOST, EP300, CYP2B6, LOXL2, NR5A1, PTPN2, NAALAD2, P2RY12, SLC7A11, CTRC, AKR1A1, KCNA5, CPM, PCSK5, PARG, CACNB1, KDM7A, SPR, POLM, HKDC1, CPT1B, RRM1, PTPRF, ITGB1, PTPN6, BDKRB2, ADAMTS4, SIRT2, FGFR1, HRH3, ADRA1B, DDC, ESR1, PTPN11, MLNR, KLK6, PTK2, CTSZ, HTT, TDO2, HSD17B1, SLC6A7, SRD5A1, NDUFA12, CA14, SCN9A, GABRQ, HMOX2, PTAFR, ADSS2, ABCC2, SLC9A1, ALB, CACNA1H, F13A1, OXER1, IMPDH2, ACOX1, HSP90B1, CARM1, PCSK7, PNP, TYR, CDK5R1, CHRNB2, MBTD1, ALOX12, EPHA3, SCNN1A, ENPP2, LGMN, TPT1, PADI4, SLC18A3, TNFRSF1A, GRIK3, CDC25B, FCER2, GRIN2A, REN, HDAC2, GNB1, HCRTR2, ALK, PRKD1, PKN1, ALDH1A1, CA6, CREBBP, ALDH1A2, PRKCE, CTRB1, CLPP, LGALS3, HCRTR1, CYP21A2, DPEP1, PRKAB1, GGH, PPIB, ADRA2B, LPAR4, FOLH1, KIF11, GPR88, KIF20B, PPARA, USP5, PADI2, WNT3A, GRIA2, SYNE1, KLK1, DNMT1, PTPN22, CTSA, PDGFRA, AKR1B10, PSMB7, FABP4, TTR, CYP2A6, C9, CASR, ERN1, F7, LGALS1, PSMB4, SSTR3, KCNMA1, DAPK2, LTB4R2, SELP, EEF1A2, TERT, GALR2, P2RX1, CSNK2A2, IGF1R, KCNN4, IGFBP5, PRKAB2, HTR1F, CBX7, NUAK1, CSNK2B, KAT8, HSPA1A, STK3, NDUFB11, SLC22A8, TRPM5, RELA, AKR1C1, CYP1A1, HPRT1, SHH, TAS2R14, NDUFS5, NDUFB8, MLYCD, PLCG2, LARS1, SENP7, SLC5A4, CDC42, ADAM12, CYP11A1, TGM2, PTPRG, NAAA, PLG, SGSM3, HEXB, EPHB1, MB, CCR5, PLA2G2D, TACR3, CDKL5, HTR1E, G6PD, FOLR1, PSMB3, HK1, AMPD2, VHL, CHIA, NAE1, HPGD, MMP7, PSMA5, EGLN2, ADRA1A, CA9, BLM, NDUFAF4, SLC28A3, PLA2G2C, KLK5, FNTA, APH1B, CYP11B2, PARP16, MTHFD2, CHAT, DHODH, CYP2C19, PI4KA, PFKFB4, EPHA6, FFAR1, GABRG2, DLAT, EGLN3, KAT2B, RARA, BMP4, GGTA1, HSD17B3, GABRR1, GSK3B, NQO1, EPHA8, MAG, TNNI3, PYGB, KLK2, ABCD1, UMPS, TIMM10, MIF, VRK2, NOD1, SGPL1, P2RY14, ADRA2C, ITGA5, ADORA2B, MPG, PLAU, GRM1, DPP8, GNPAT, MMP15, MAPK1, MT-CO2, APEX1, CACNA1I, LGALS4, GABRB3, CHRNB4, JAK3, RXRG, NDUFS6, GRIA3, MC4R, TRPV2, HTR2A, CASP8, ABL1, PSMB8, SLC6A12, GABBR1, CAPN1, EPHA5, RBP4, CA1, HTR4, TACR1, HMOX1, HTR1D, FADS1, PTPN13, PTPRC, HSD11B2, TNKS, GNG2, HTR3B, PSMA7, PTPRB, MTNR1A, KYAT3, GABRB1, GSR, PADI1, DHRS9, FGR, HIF1AN, PTGER4, HDC, LIPE, CDK6, SQLE, GABBR2, SLC22A3, KMO, CHRNB1, DDO, ACMSD, NDUFS2, PPP2CA, GPR174, POLK, ADRB1, REST, KDR, GALR1, RARB, NMUR1, TLR2, CHRNA2, MT-ND4L, XPNPEP1, GSTO1, PARP1, PRKCA, F2, LPAR3, ITGAV, PLA2G2A, NR1H2, KDM5B, FPR3, SELL, PTGS1, ACVR2B, CHRNA3, DDIT3, DNTT, CYP1A2, CTSC, HSD17B14, BBOX1, CPA3, PHGDH, AASDHPPT, OPRL1, CRABP1, STAT1, ME1, HDAC10, F10, HMGCR, SLC1A3, HDAC9, GRM7, STK32A, DUSP3, ARPP19, HTR3A, SLC13A2, BCHE, NOS2, MAP2K7, CRABP2, MITF, YARS1, LPO, ALDH2, SLC16A3, PKM, PPIA, ASAH1, PARP3, TMPRSS11D, KLK14, ARG2, CDK15, HDAC4, NDUFS1, LGALS7, MTR, CYP2C8, MMP26, LRP6, CHRNA1, CPN1, SLCO2B1, ADA, CD69, PTGIR, CILK1, NDUFS7, NDUFA2, PAM, PAOX, LTA4H, PSMB5, PPM1B, LDLR, CASP1, CASP6, PARP4, DRD5, NDUFB1, RPS6KA4, RARG, QPCTL, HLA-A, CAMKK2, BRAF, NOS1, MDH2, PASK, SLC5A2, PAFAH1B2, ANPEP, CHRNA7, GAA, CCKBR, HSD17B8, ADORA2A, CACNA1A, OTC, PARP12, CNOT7, SHBG, FOS, HSP90AA1, KDM1A, SLC7A10, GPRC6A, CTSB, KDM4A, FUT4, BACE1, PLA2G2F, ADH1A, CLK1, PNMT, KCNK9, INHA, NCOA1, PLA2G5, CALM1, NDUFA1, PARP15, TLR9, PIP, INSR, RAPGEF4, HAO2, GANC, POLA1, CXCR3, NDUFV2, GRIK5, XPNPEP2, MMP11, BMP1, ADRB3, CTSV, TSPO, NAMPT, FYN, NSD2, UPP1, PGR, NDUFB9, IGFBP6, GCLC, MT-ND5, PLAA, SOAT2, NDUFB10, ABCB11, UBA1, PADI6, CSNK1A1, MARS1, CACNA1C, TAAR1, ACP1, MNAT1, MGLL, GFER, ADORA3, SLC6A13, TMEM97, SI, DYRK3, EGLN1, XIAP, VKORC1, GLRB, POLL, TNNC1, CACNG8, NRP1, GDA, NDUFS3, AR, CTSG, ACE, LPAR1, TMPRSS6, XPO1, KLK4, DPYD, RHOA, MAX, LOXL4, MAPT, TRPV1, SLCO1B1, KISS1R, FOLR2, ALOX15B, PCSK2, ST3GAL3, BCL2L2, GNRHR, CPB1, DYRK1B, ACACB, MPL, CYP11B1, TYRP1, SCN3A, GPR84, GABRG1, NDUFAF1, MMP3, PIP5K1C, AKT2, GRM6, PRKG2, MMP8, MMP13, DAPK1, MTNR1B, PIN1, EPHA1, H1-0, KCNA2, STS, GLI2, EBP, AURKC, NDUFS8, RPS27, GNAI1, LNPEP, GABRA5, MMEL1, HDAC7, CES2, WNK3, HRH4, CTBP2, TMPRSS15, TOP1, NPR3, APOBEC3A, SERPINA6, CPA1, TNKS2, ABCC9, ABCC8, SLC18A2, SIRT5, HSD11B1, CBR1, NEU3, CCR9, PSMB2, HSPD1, NCOA3, MC5R, STAT6, DYRK1A, SLC5A1, ALPI, SPPL2A, CDC42BPA, NDUFB3, IL6, NCEH1, BCL6, CYP2D6, FAAH2, LYN, PTPRS, LDHB, DNM1, MATN1, S100B, TKT, NDUFA11, SLC15A2, NDUFA9, ANTXR2, OPRM1, PGD, HAGH, SLC13A5, ADH1B, PRKACA, NQO2, CHRM1, ERAP2, CYP17A1, LPAR5, CSK, SLCO1C1, APH1A, CAPN2, KCNK3, PIK3R1, ITGB5, MC3R, SERPINE1, PEPD, DDAH1, PRSS3, IL6ST, AKR1C3, NDUFAB1, LSS, TPP2, FABP1, TPMT, HSPE1, NR1H4, PRKX, FFAR2, ATP1A1, FPGS, NEK2, PTGER1, CTDSP1, DHCR7, CLK4, ERCC1, S1PR4, PDK4, TPH1, CDK9, TAOK3, IL5, NR4A1, PTPRA, MME, CEL, CASP7, FFAR4, PSMD14, CDK14, AADAT, NR0B2, FLT3, GABRB2, PDK3, CSNK2A1, EIF4H, NDUFA10, HRAS, NDUFB6, NCSTN, MMP9, AGER, FDFT1, KYNU, CYSLTR2, SLC13A3, ESRRA, FAAH, GRIK2, PRKAG1, PRKAA2, DGAT1, NCOR1, G6PC1, EPHX2, SLC15A1, SGK1, AKT1, PTGS2, CPB2, ABAT, PHLPP2, CHRND, CISD1, QTRT1, LCK, SCN4A, HCN4, SREBF2, SSTR4, CACNA1D, SENP8, NFE2L2, COMT, ITGB8, NDUFV1, SLC6A5, METAP1, KDM4D, GRB2, TPPP, GLRA3, CD36, DRD4, SLC2A1, GABRA2, PTGES, ADORA1, TIMM23, SPTLC2, MT-ND3, POLB, GGPS1, AOC2, CTH, ITGB7, NDUFV3, FLT1, AKR1C4, ERCC5, ICMT, MGAM, SSTR2, VEGFA, CHRNA5, PSMB9, PRKAA1, NR1H3, ESRRB, GSTA1, ALOX5, LGALS8, KLK8, ADAMTS5, NCOR2, FSHR, CA13, IGFBP2, MCL1, SCN2A, PLA2G4B, CDK18, UTS2R, MIP, DPP4, ADRA2A, SLC6A11, TNNT2, GRPR, CRYAB, PIM3, KRAS, ARG1, CCNC, KDM4B, NGFR, MET, SGMS2, PTGDR2, TPR, NDUFB4, WEE1, ELANE, TAAR5, FASN, PDGFRB, UTP25, MMP25, CERT1, DNM2, CTSD, SLC5A5, PHKA2, RCE1, MMP17, HTR1A, CCR10, EGFR, GLS2, LAT, SRC, MPO, PTPN1, PPIG, DRD3, ABCC3, CREB1, HCAR3, HNF4A, GNAI3, ETV5, HSD17B2, MT-ND4, CXCL12, TDP1, ITGA2, NDUFA6, MMP2, MC1R, TRIM54, KCNB1, SLC37A4, ST3GAL2, CYP4F2, PRKCB, FGF6, MAK, AKR1C2, FURIN, PSMB6, LDHA, LYPLA2, MYLK, LOX, PDCD4, AVPR1A, INTU, PARP10, ADRB2, CAMK2D, MTTP, SMARCA2, RXRB, POLH, C3AR1, GPR55, ELAVL1, CBS, KLF5, GRIN1, PIR, ACR, NPC1, GPR142, ABCG2, LPAR6, CTSH, CHRM2, CA12, CA4, TRHDE, PRKD2, CAPNS1, CAMK2A, CCKAR, DLG4, SLC12A5, NDUFAF2, LANCL2, SLC10A2, GRM5

Column: 40643_2024_815_MOESM1_ESM.xlsx-Sheet1-The_number_of_959_targets_from_STP
Genes (958): GCLC, GSTP1, MPI, EPHA3, KDM6B, NAMPT, APH1B, CAPN2, PHLPP2, CHRNA7, SELE, RXRB, PRKCB, MCL1, GRK6, PRKD1, PPARD, CCNE2, TUBB1, CASP1, SIRT3, HAO1, CYP24A1, CCR5, PSEN2, NAE1, HDAC8, XDH, BCAT2, TERT, BCL2A1, HSD11B2, AKR1C1, HTR7, ACLY, ILK, PYGL, SIRT1, NR0B2, RPS6KA3, SMO, CHEK1, SLC29A1, EGLN3, CSNK2A2, HTR1E, CTBP2, NR1H2, SIRT2, IL6ST, PIP5K1C, PSENEN, GRIK3, BDKRB1, OXER1, SLC47A2, OPRD1, ABCB11, JAK1, CCR8, CSNK1A1, PDE5A, ABCC1, MAPKAPK5, LNPEP, PSMB5, PSEN1, GSTK1, DUT, TYMP, HSD17B14, LAP3, AKR1C3, AHCYL1, DDR1, ITGA2, AHR, FOLH1, IMPDH2, PYGM, PPP5C, SLC7A5, TPO, ASF1A, PTPA, DAPK1, GPBAR1, ENPP2, PGK1, FTO, CDK4, CPN1, MMP10, KLK3, WEE1, PNMT, CDC25B, ALB, LIMK1, KDM4E, GNRHR, ALPL, ADAM10, PDE4C, HTR5A, AMY1A, ITGB2, SSTR4, HSP90AB1, GBA2, DNMT1, GSR, P4HTM, PRSS1, MAPK9, SQLE, PLK4, ERN1, NMUR2, CPB1, KMO, STAT3, INSR, TNNC1, SLC1A2, GSTA2, MAP2K2, HRH2, NR3C1, DNM1, MAPT, CCKBR, HIF1A, CYP11B2, SRD5A2, ADRA2A, NR1I2, GRIA1, UGT2B7, ATP1A1, TXK, CA7, CFTR, ITGB1, RARB, CYP3A4, CTSG, CHRM3, CDK5, AXL, KCNMA1, HSD17B2, MDM2, NEU2, GRM2, CDK1, ALOX5AP, BBOX1, DPP7, CD81, TACR1, MALT1, ACVRL1, SSTR2, PTPN2, ALOX5, ALDH2, SLC1A1, MAPK15, PPARG, NR4A1, AMPD2, SLC5A1, OPRM1, AMPD3, CYP1A1, ENPEP, PDE10A, RBP4, CPA1, PRKAB1, FLT4, GYS1, CIT, EDNRB, TOP1, GCG, CSNK1G1, ABCG2, CBX7, RAF1, PLA2G4A, KCNH2, NR1H4, PON1, PRKCA, ALK, KCNN4, AGTR1, RELA, XIAP, CYP11B1, PREP, BLK, GLUL, ESR2, HTT, PRKCE, TRPM8, ARG1, DYRK2, F2R, PTGDR2, ITGB7, FASN, TOP2A, SLC22A6, C5AR1, RNPEP, IRAK4, ADORA1, PDE8B, SLC22A12, TEK, P2RX7, BCL2, ALOX15B, HDAC11, ANPEP, TRPV1, PTGS1, SSTR5, ACE, SERPINA6, FFAR4, TYMS, ALOX12, PTGER4, SIGMAR1, S1PR1, ADRA1D, CTSD, NTRK1, RXRA, SI, SLC6A4, DRD1, MAPK8, FKBP1A, PHF8, PTGER1, FGFR3, SFRP1, DHFR, ADRA1B, PDF, VCP, CSK, SELL, CA5A, AKR1A1, FRK, POLB, SRD5A1, IGFBP2, MTOR, PTGER2, KLK2, IGFBP6, ITK, PLAA, F13A1, FGFR1, KDM1A, CFD, CHRM2, MPG, OXTR, PGR, CTSS, SLC5A2, CDK8, GABRB3, PIK3C2G, MAOA, GRM6, BAD, FABP3, METAP1, UTS2R, KDM4C, KCNJ6, CLK4, GSK3B, TTK, CRHR1, FDFT1, CYP27A1, MAPK3, HDAC6, BMX, TNNT2, UBA2, SMARCA2, MAP3K7, PGA5, PTK6, TRPM6, SLC15A1, PTGES, HRAS, PDPK1, PYGB, NR1I3, CLK2, PIK3C2B, ATP12A, TYK2, GABRR1, FOLR2, SHH, PLK1, CD38, PDGFRA, TNF, CA5B, F9, SELP, THRA, ITGAL, AADAT, GRM3, PLAT, EGFR, SLC46A1, LGMN, CHIA, RASGRP3, SLC6A3, PDE3A, NEK2, LCK, AHCY, CDK6, PER2, CSNK1D, TPMT, TDO2, CHEK2, ABAT, CCNA2, MAP3K19, PARP1, CTSA, GABRA1, CASP2, FNTB, GPR55, GLRA1, CNR2, CA1, MERTK, TSPO, HMGCR, PDE4B, CPT1B, ECE1, GABRA5, NOX4, PRKACA, GNPAT, TNK2, SERPINH1, EPHA1, EPHA7, NPC1L1, MAP2K4, DYRK1A, BCHE, CCNH, AURKA, KCNA3, PGC, POLA1, GBA1, KDM2A, HSD17B3, GLI2, LRRK2, GABRG2, NQO2, BACE2, ICAM1, HTR1A, PRKCG, GRB2, EPHB1, FKBP5, CMA1, AKR1C2, PLAU, KYAT3, CSNK2A1, GRM1, AKR1B10, GABRA6, MBD2, CYP2D6, LTA4H, ESRRG, ACP1, IGFBP3, TNKS, ACACB, INSRR, GABRB2, PTGFR, MMP13, LIMK2, SLC16A1, CDC25A, MAPK10, AAK1, DBH, SYK, MMP2, RIPK2, FNTA, PSMB1, CCKAR, PTGES2, TP53, MKNK1, IMPDH1, GIPR, CYP1A2, CHRNA4, MAPK1, NAAA, PTK2, TBXA2R, LGALS4, CCNB1, CLK1, KCNJ3, CXCR1, CXCL8, PPIA, CREBBP, LGALS7, STAT1, CASP3, FLT3, NEU3, DPP4, MGAM, ATIC, ERBB4, ESRRA, CASP8, MET, PTPN6, ADRA2C, KDM5C, STS, PRKCQ, SCN9A, GLO1, PIM2, LDHA, MMP16, NTRK2, PIN1, PIK3CD, CYP26A1, HCAR2, HDAC2, PDE6D, ADK, KYNU, IKBKB, FFAR1, KDM2B, GRIA4, PTK2B, GHSR, SSTR1, RPS6KA5, PTGDR, SLC6A1, ABCB1, CHRNB2, SLC47A1, HTR3A, ADORA2B, FGF1, CA9, CAPN1, HSP90AA1, FUT7, QPCT, FUCA1, CDC45, TGM2, HPGD, STK26, PGD, MAP3K8, BRD4, CCNT1, HRH1, PTPRS, GLRA2, BRD9, REN, IL2, GRIK2, PI4KB, EDNRA, APP, FOLR1, AURKB, TTR, PIK3CG, ELANE, NOX1, SNCA, ODC1, CYP2A6, CCR2, CA14, CDK19, GSK3A, RPS6KB1, DLG4, CA2, DRD3, CYP26B1, PTGER3, TNNI3, BRAF, FABP1, RORB, SLC18A3, PTPN1, DRD5, AOC3, GART, P2RX3, LTB4R, BRS3, FAAH, ITGA1, PCSK7, RORC, KCNJ5, HDAC1, GPR84, PTPN11, KDM3A, NEK1, PLG, MAST3, EPHB3, NGFR, CCNE1, QDPR, TUBB3, HTR2B, SLC16A3, PTPRF, HSPA5, SLC5A4, GABRA2, PTGS2, EIF2AK3, DGAT1, SF3B3, TYRO3, ST3GAL3, PDGFRB, PIM3, FLT1, PLA2G2A, PTAFR, PLA2G10, SSTR3, JAK2, NPY5R, TBK1, ADCY1, FABP5, CES2, IGFBP1, GCGR, GRM5, SLC9A2, VDR, KDM4D, MAPKAPK2, RXRG, ROCK2, CAMKK2, NUDT1, MAP3K14, CASR, PTPN22, CA4, F12, DHODH, EPHX1, CDK9, CPT1A, NR1H3, ST6GAL1, SLC33A1, FABP2, MAOB, MMP14, HSD17B1, SGK1, APEX1, PLA2G7, CLK3, CYSLTR1, CCR4, GPER1, EPHA8, FPGS, LGALS3, MAPK14, CYP2C19, FBP1, CTSB, PSMB2, KAT2B, ALOX15, AVPR1A, PDE6A, CNR1, PTPRA, NEU4, FUT4, CDK2, HSPA1A, FGR, ADCY5, PFKFB3, CCND3, DRD2, TAAR1, CCND1, JUN, CCNB2, DRD4, KIT, MMP7, PDE4D, FARS2, CA3, HNF4A, HDAC7, EPHB4, CA12, GRIK1, TDP1, ADORA3, FCER2, DAO, RARA, AVPR2, ESR1, PARP2, COMT, CDK5R1, CTSV, PNP, OPRK1, MMP9, CNOT7, TH, IL6, PLEC, PABPC1, PDE4A, ESRRB, TNKS2, RORA, HRH3, PITRM1, STK3, CA6, ADRB1, PIP4K2C, KLK1, LGALS8, HDAC3, MYLK, ADAM12, PLA2G5, HTR1B, HTR2C, IGF1R, NLRP3, GRIA2, MAP2K3, PPP1CA, PDE7A, HDAC5, HRH4, CTSL, SLC28A2, GSTM1, CBR1, PRKCH, TRPA1, ADRB3, PPM1A, ROCK1, CCNA1, GDA, KDM5A, PIM1, NUAK1, AKR1B1, BTK, AGTR2, ADRB2, DNMT3B, G6PD, CAMK2B, CALCA, GSTA1, CYP19A1, HDAC9, KCNQ1, NFE2L2, FEN1, PDE9A, GLI1, KDM5B, ICMT, HSP90B1, MMP8, KHK, FYN, CDK7, NR3C2, ABL1, UPP1, STK16, OAT, MMP12, ERAP2, GPR35, GCK, PARP10, GFPT1, CYP2C9, ERBB2, PRKDC, IGFBP4, ALPG, GAPDH, ADCY10, JAK3, TBXAS1, CDK3, MIF, GRK2, RCOR1, NCSTN, PKN1, F3, EZR, APH1A, UGCG, MGLL, ACP3, KIF20A, KCNA5, FKBP4, ACE2, MPO, YES1, SPSB2, GABBR1, GUSB, EPHA5, PLA2G1B, DDO, ITGA2B, SLC6A13, PDK1, EGLN1, HCK, FABP4, SRC, HTR1D, LYPLA2, TLR4, CXCR2, KCNE1, ADRA1A, CALM1, CPB2, CYP17A1, SAE1, TLR9, TAS2R31, PPARA, CSNK1G2, EP300, HTR6, THRB, HSPA8, CASP7, DYRK1B, AR, MKNK2, LIPA, LYN, PARP15, HTR4, CHRM1, F10, TRPV3, LDHB, CYP1B1, TACR2, SCN5A, BMP1, NOTUM, CISD1, HPSE, GABBR2, SLC10A2, SLC19A1, CYP51A1, TNNI3K, CTRC, PIK3CB, FURIN, TTL, PIK3CA, CACNA2D1, SLC25A20, TGFBR1, F2, IDH1, QPCTL, PRKCD, SLC6A11, MTNR1B, SCD, GABRA3, DAPK3, ADORA2A, MAP3K20, GRM8, OPRL1, ABCC9, CSF1R, HCAR3, MTNR1A, RASGRP1, CERT1, PTGIR, SLC6A12, BHMT, NOS1, SERPINE1, RET, MME, PDE2A, CDC25C, CHRNB4, GPR18, NOS3, PTPRC, EPHA4, SLCO1B1, S1PR2, CCR9, PAM, MAP2K1, CES1, CASP6, HLA-A, FAP, HSD11B1, CCND2, HDAC4, PIK3R1, AVPR1B, CPA3, BACE1, PEPD, ACHE, GRIK5, BCL2L1, MT-ND4, AKR1C4, HPRT1, KDR, SORD, COQ8B, CTSK, ITGA4, SHBG, KDM4A, YWHAG, MMP3, GAA, SLC6A2, SLC9A1, CHRNA3, PGF, CTNNB1, OXSR1, RARG, GAK, ADRA2B, SLC22A2, LYPLA1, AKT1, IDO1, CA13, VEGFA, AKT2, EPHB2, FGF2, GRM4, EPHX2, GRM7, EPHA6, IGFBP5, MMP1, ADAM17, CCR1, NOS2, EIF2AK2, PRKD3, KIF11, PDE3B, RPS6KA1, MELK, DUSP3, ITGB3, MAG, PPP3CA, ITGAV, CCNB3, NEK6, HTR2A, SLC28A3, TYR, EPHA2
